Source: Rummagene, which extracts columns of genes from supplementary tables. Genes are given as human symbols even where the study used another organism, and not in the table's order.

Genes (444): ABCA6, ACAP3, ACOD1, ADAM30, ADAT1, ADCK2, ADORA2B, ADPRS, ALG12, ALKBH7, ANGPTL8, ANKRD13D, ANKRD65, AP1G2, APOA1, AQP6, ARID3B, ARIH1, ARMC10, ARPC1A, ARPC1B, ART5, ASB1, ASPRV1, ATAD3A, ATG3, ATMIN, ATOH7, ATP1A1, ATP23, ATP5MF, ATP5MF-PTCD1, ATP5PF, ATP6V1F, B9D1, BBS4, BCL2L10, BEST1, BHLHA15, BMP3, BRD1, BST2, BTLA, BUD31, C11orf21, C16orf46, C17orf58, C5orf46, C6orf52, CA11, CABP2, CALCA, CARNS1, CBLN4, CBX3, CCL22, CCL4L2, CCNDBP1, CCNI2, CD1A, CD1B, CD1C, CD1E, CD63, CD81, CDAN1, CDC50B, CDK2AP2, CDO1, CELF6, CENPL, CER1, CFAP126, CFAP45, CGN, CHRNB2, CHST14, CHST5, CKMT1A, CKS1B, CLCF1, CLK2, CLK3, CLN5, CLPP, CNN1, COXFA4, COXFA4L3, CPSF4, CRABP2, CRBN, CRELD1, CRELD2, CSNK2A3, CTXN2, CUL7, CXCL1, CXCL5, CYP1A1, CYP3A4, CYP3A43, CYP3A5, CYP3A7, DBP, DCTN4, DDX5, DESI1, DNAJC14, DNAJC2, DRC7, DUOX2, DUOXA1, DUOXA2, DUSP29, DUT, DYNLRB2, ECSIT, EIF3C, ELOF1, ENTREP3, EPOR, ESAM, ETV3, FAABTP, FAM151A, FAM181B, FBXL3, FBXW10B, FBXW9, FCER1A, FCRL6, FDPS, FITM2, FLAD1, FLG2, FOXD1, FOXL2, FOXL2NB, FTH1, FZD8, GABARAPL2, GABPA, GALNT11, GANC, GCSH, GKN1, GNAI2, GOLGA6A, GOLGA6B, GOLGA6D, GOLGA8F, GOLGA8M, GOT2, GP5, GRAMD2A, GRAP, GRAPL, GSTP1, GTF2F1, GTPBP8, H3-4, HACL1, HAPLN2, HCN3, HEPACAM2, HEXA, HIGD2B, HNRNPA2B1, HOXA2, HOXA3, HOXA4, HOXA6, HOXA7, HOXA9, HTATIP2, HTR3A, HYAL2, IFNL3, IFT27, IFT56, IL13, IL27RA, IL4, ING3, ISG20L2, ITPRIPL2, IVL, JPH4, JUNB, KBTBD6, KBTBD7, KCNA2, KCNK18, KEL, KIF23, KLHDC3, KNOP1, KPNA2, KRT18, KRTAP1-1, KRTAP10-2, KRTAP10-5, KRTAP10-6, KRTAP10-7, KRTAP10-8, KRTAP19-8, KRTAP2-1, KRTAP2-2, KRTAP2-3, KRTAP21-1, KRTAP21-2, LARP4, LAT, LCE1A, LCE1B, LCE6A, LDHAL6B, LENEP, LHX1, LRRC10B, LRRC17, LRRC71, LRRN1, LTO1, MAB21L3, MAFB, MAGEF1, MAPK7, MARCHF6, MDH2, MEA1, MEF2D, MEI1, MEN1, METTL2A, MFAP4, MINDY1, MMP15, MPHOSPH6, MRGPRE, MRGPRG, MRPL15, MRPL17, MRPL2, MRPL39, MVP, MYEF2, MYOD1, MYOZ1, NAP1L5, NAXE, NCDN, NDUFB2, NHLH2, NPIPB4, NPIPB6, NPIPB8, NPTX2, NR2C2AP, NR2F2, NUDT16, OIT3, OR10J1, OR10J5, OR4K14, OR4K15, OR6K2, OR6N2, OR6X1, OR7E24, OR8B2, OR8B3, ORMDL2, OSGIN2, P2RY1, PAGR1, PAK1IP1, PALM3, PANX3, PAWR, PBXIP1, PCBP1, PDAP1, PDCD2L, PEAR1, PENK, PF4, PF4V1, PIGY, PKLR, PLA2G12B, PLA2G4F, PMM1, PMVK, PODN, POGZ, POLD4, POLG2, POLR1G, POLR2J, PPBP, PPP1CA, PPP2R5D, PRDX6, PRLH, PRMT3, PRRT3, PSMA8, PSMB4, PSMC2, PSPN, PTCD1, PYGM, PYGO2, PYURF, RAB11FIP2, RAB21, RAB2B, RAD9A, RASA4B, RBM22, RC3H1, RFXANK, RGPD6, RHO, RINT1, RIPPLY2, RLN3, RNF112, ROPN1L, RPLP1, RPS24, RPS3A, RPUSD3, RRP36, RUFY2, RUMY2, RUMY4, RUSC1, RWDD2B, RXFP3, S100A2, S100A3, S100A4, S100A5, S100A6, S100A7A, SALL1, SAMD9, SAMD9L, SCAMP3, SCGB3A2, SDR42E1, SENP8, SF1, SFPQ, SHC1, SHF, SKP2, SLAMF9, SLC12A1, SLC18A3, SLC24A5, SLC25A36, SLC28A2, SLC35A5, SLX1B, SMCP, SNU13, SNX20, SOFU1, SPDYE2, SPINK13, SPMIP10, SPN, SRF, SSH3, STARD4, SULT1A4, SUPT16H, SWSAP1, SYNPO2L, TBC1D10C, TCEA1, TCL1A, TEKT2, TERB2, TEX47, TFF3, TFPI2, THTPA, TIPE2, TMEM100, TMEM130, TMEM202, TMEM231, TMEM253, TMEM35B, TMEM87A, TNFRSF25, TNFRSF9, TPCN2, TRIM69, TRMT6, TRNT1, TRRAP, TSPAN32, TSSC4, TUBB2A, TUBB2B, TUSC2, TXNIP, UBA2, UBC, UBE2Q1, UBL7, UFM1, USP16, VHL, VPS18, VPS39, WDR76, YY1AP1, ZBED4, ZG16, ZMYM4, ZMYM6, ZNF219, ZNF224, ZNF225, ZNF253, ZNF285, ZNF394, ZNF408, ZNF486, ZNF541, ZNF546, ZNF561, ZNF653, ZNF770, ZNF787, ZNF93, ZRANB1, ZSCAN25
Column: mmc2.xlsx-Sheet1-Gene_Symbol
Caption: Bonferroni correction, and we find numerous genes in each population enriched for various ancestries (**Tables S10**)  Table S10. Gene Regions with Runs of Homozygosity Significantly Enriched for European Ancestry in Puerto Rican Individuals

Genes (265): ACSM6, ADAM17, AKTIP, AMT, ANKRA2, ANKRD37, ANP32D, AP1M2, APOD, APOL1, APOL3, ARHGAP42, ARL4A, ATG4D, ATXN1L, BANF1, BCDIN3D, BLK, C11orf24, C12orf71, CALML5, CCDC184, CCDC54, CCDC78, CCDC90B, CCIN, CCL11, CDKN2D, CENPO, CETN1, CFAP96, CHML, CHRDL2, CHRNA3, CHRNA5, CIAO3, CIMAP3, CLC, CLDND2, CMTR2, COPB2, CPSF3, CRB3, CST4, CTAGE4, CTRB1, CTRB2, CTSG, CXXC1, CYP2C8, CYP2C9, CYP4F3, DAG1, DDI1, DEFB130A, DEFB134, DEFB135, DEFB136, DEPDC1, DHODH, DPH5, EAPP, EHD3, EIF1AD, EMILIN1, ENDOU, EPOP, ERCC3, EZR, FAAP24, FAM110D, FAM241B, FES, FGF4, FGFBP3, FKBP1B, FNDC11, FURIN, GADD45G, GCM2, GEN1, GLI4, GOLGA6L10, GOLGA6L19, GOLGA8J, GOLGA8K, GOLGA8Q, GOLGA8R, GOLGA8T, GOLGB1, GPAT4, GPR88, GPX1, GZMB, GZMH, H1-7, HAGHL, HASPIN, HCLS1, HOXD1, HOXD4, HP, HPR, IAH1, IDNK, IFI44, IFITM1, IGLON5, IL18RAP, INS, IPO8, IRF2BP2, IST1, ITGB1BP1, ITM2C, KHK, KLF11, KLK13, KLK14, KRI1, KRT14, KRT37, KRT38, KRT9, LGALS14, LRRC15, LYLDT1, MAGOHB, MAP3K2, MAP3K6, MARVELD3, MED21, MESP1, MFSD6, MIF4GD, MRPL57, MRPS7, MSGN1, MTMR4, MUC3A, MYH7B, MZT2A, NACA2, NAP1L4, NDC80, NEMP2, NEU3, NICN1, NKG7, NPIPA1, NPPA, NPPB, NPTX1, ODAM, OR10AD1, OR13G1, OR2A5, OR2C1, OR2G2, OR4M2, OR51G1, OR51S1, OR51T1, OR52M1, OR52R1, OR56B4, OR5AP2, OR5AR1, OR5M1, OR5M10, OR5M11, OR5M8, OR8S1, OR9G1, OR9G4, OST4, OVOL1, OXA1L, PDCD5, PHLDA2, PHLPP2, PINX1, PKDCC, PLEKHA1, PLN, POM121C, PPP1R2, PPY, PRDM13, PRM1, PRM2, PRM3, PROC, PRR33, PSMA4, PSMB11, PSMB5, PTGDR, PTRHD1, RAPGEF3, RBP2, RFK, RHOA, RHOB, RMDN1, RMI2, RNMT, RPAP3, RPS17, RRP1B, RTL1, SCRN3, SEM1, SENP6, SEPTIN4, SKA1, SKA3, SKOR1, SLC48A1, SMIM43, SNN, SOCS1, SP9, SPATA31A1, SPCS2, TAF1A, TAPT1, TAT, TCTA, TIRAP, TMEM207, TMEM256, TNFSF10, TNIP2, TNP2, TP53TG3D, TRIM32, TRIM73, TRIML1, TRMT10A, TRUB1, TSEN54, TSPAN10, TUBA3D, UBQLN1, UBXN2B, UFSP2, USP33, UTP15, WDR43, WDSUB1, WWP1, ZBTB10, ZBTB21, ZFHX3, ZFP42, ZNF174, ZNF23, ZNF593, ZNF597, ZNF641, ZNF696, ZNF705D, ZNF821, ZSCAN32
Column: mmc3.xlsx-Sheet1-Gene_Symbol
Caption: we find numerous genes in each population enriched for various ancestries (Tables S10, S11–S14, **S15**)  Table S15. Gene Regions with Runs of Homozygosity Significantly Enriched for Native American Ancestry in Mexican American Individuals

Paper: PMC6817522
